Paper: PMC12837101 (part 2 of 7)
Gene lists read by software from the paper's tables and supplementary files (Rummagene). Names were converted to human gene symbols, whatever the organism studied; row order is not kept.

Column: 13287_2025_4843_MOESM6_ESM.xlsx-c3-Genes
Genes (1946): AAMP AARS1 AASDHPPT AATF ABCD4 ABI2 ABRACL ACAA2 ACAP2 ACAT2 ACLY ACOT13 ACOT7 ACP1 ACTB ACTG1 ACTN1 ADAM17 ADD1 ADGRL2 ADGRL3 ADH5 ADI1 ADISSP ADNP ADRM1 ADSL AEN AFF4 AGO3 AGPAT4 AGTRAP AHCY AHI1 AHSA1 AIF1L AIMP2 AK4 AKAP13 AKAP9 AKIRIN1 AKR1A1 AKR1B1 AKT3 ALG3 ALPL ALYREF AMD1 ANAPC13 ANAPC16 ANK3 ANKRD12 ANKRD17 ANKRD26 ANP32B ANXA11 AP1M2 AP1S2 AP2M1 AP2S1 APC APEH APELA APEX1 APLP1 APLP2 APOC1 APOE APP APRT ARF3 ARFGAP3 ARG2 ARGLU1 ARHGAP21 ARHGAP5 ARID1A ARID1B ARID2 ARID3A ARID4A ARID4B ARIH1 ARIH2 ARK2C ARL2 ARL2BP ARL3 ARL4A ARL4C ARL5B ARL6IP5 ARLN ARMCX3 ARPC1B ARPC2 ARPC3 ARPC4 ARPC5L ASAP1 ASH1L ASH2L ASNS ASPH ASPM ASS1 ASXL1 ATAD1 ATAD2 ATAD3A ATF2 ATF5 ATF7IP ATG3 ATIC ATM ATN1 ATOX1 ATP13A3 ATP1A1 ATP1B1 ATP1B2 ATP1B3 ATP2B1 ATP5F1A ATP5F1B ATP5F1C ATP5F1D ATP5F1E ATP5IF1 ATP5MC1 ATP5MC3 ATP5MJ ATP5PB ATP5PD ATP5PO ATP6V0B ATP6V0E1 ATP6V1D ATRX ATXN2 AUP1 AURKAIP1 B2M BABAM1 BANF1 BASP1 BAX BAZ1A BAZ2B BBIP1 BBX BCL2L12 BCL7A BDP1 BEX3 BFAR BIK BIN1 BIRC5 BIRC6 BKGD BLTP1 BLVRB BMERB1 BNIP3 BNIP3L BOC BOD1L1 BOLA3 BOP1 BORCS7 BRAF BRD8 BRIX1 BRWD1 BSG BST2 BTBD7 BTF3 BTG1 BTG3 BUB3 BUD23 BUD31 BZW1 C12orf57 C12orf76 C14orf119 C1QBP C1orf21 C5orf24 C6orf132 CACYBP CADM1 CALD1 CALM1 CALM2 CALR CAMK2N1 CAMLG CAMSAP2 CAND1 CAP1 CAPN1 CAPZB CARHSP1 CARM1 CARS1 CASD1 CASK CAST CAVIN1 CAVIN3 CBX1 CBX5 CCDC137 CCDC14 CCDC167 CCDC34 CCDC50 CCDC66 CCDC82 CCDC88A CCNB1 CCNC CCND1 CCND2 CCNE1 CCNG2 CCNI CCNL1 CCP110 CCT2 CCT3 CCT4 CCT5 CCT6A CCT7 CCT8 CD24 CD46 CD47 CD63 CD9 CD99 CDC123 CDC20 CDC25A CDC6 CDCA4 CDCA5 CDH1 CDH11 CDH2 CDH3 CDH6 CDK13 CDK2AP1 CDK4 CDK6 CDKN1B CDKN1C CDON CDT1 CDV3 CEBPZ CELF2 CEMIP2 CENPC CENPE CENPF CENPH CENPM CENPN CENPU CENPX CEP170 CEP290 CEP350 CEP78 CERS4 CFAP298 CFAP36 CFAP95 CFAP97 CFDP1 CFL1 CFL2 CGNL1 CHAF1A CHCHD10 CHCHD3 CHD1 CHD2 CHD4 CHD6 CHD7 CHD9 CHEK1 CHMP3 CHURC1 CIAPIN1 CIBAR1 CIRBP CITED2 CKAP2 CKAP4 CKAP5 CKS1B CLCN3 CLDN6 CLDN7 CLIC4 CLIP1 CLIP3 CLSPN CLSTN1 CLTA CLU CMBL CNBP CNDP2 CNIH4 CNMD CNN2 CNOT4 CNOT6 CNPY2 CNTFR COA4 COA6 COA7 COL11A1 COL18A1 COL2A1 COL4A1 COL4A2 COL4A5 COL6A1 COL9A2 COMMD4 COMMD6 COPE COPS2 COPS3 COPS6 COX20 COX4I1 COX5A COX5B COX6A1 COXFA4 CPE CPNE1 CPNE3 CRABP1 CRB2 CREB1 CREBZF CRIPTO CRYZL1 CSE1L CST3 CTBP2 CTPS1 CTSC CTSD CTSV CTTN CUL3 CUL5 CUTA CUX1 CXADR CXCL12 CXXC4 CYBA CYC1 CYCS CYP1B1 CYP26A1 CYP2S1 CYTH2 DAAM1 DACH1 DAPL1 DAXX DAZAP1 DAZAP2 DBI DBN1 DBNDD1 DCAF13 DCAF7 DCBLD2 DCPH1 DCTN3 DCTPP1 DCUN1D5 DDAH2 DDIT4 DDT DDX17 DDX21 DDX24 DDX39A DDX3Y DENND10 DESI2 DHCR24 DHCR7 DHFR DHRS3 DHTKD1 DHX33 DHX40 DICER1 DIXDC1 DKC1 DKK3 DLG1 DLK1 DMKN DMTF1 DNAJB14 DNAJB6 DNAJC1 DNAJC2 DNAJC7 DNMT3B DNTTIP2 DOCK7 DPH2 DPH3 DPM3 DPP3 DPPA4 DPY30 DPYSL3 DRAP1 DRG1 DSCC1 DSEL DST DTYMK DUSP23 DUT DYNC1I2 DYNC2H1 DYNC2I1 DYNLL1 DYNLT2B DYRK1A DZIP1 EBNA1BP2 EBP ECHS1 EDF1 EEA1 EEF1A1 EEF1B2 EEF1E1 EEF2 EFHD2 EFNA5 EFNB2 EGR1 EI24 EID1 EIF1AX EIF2S1 EIF2S2 EIF3A EIF3B EIF3E EIF3G EIF3I EIF3K EIF4A1 EIF4A2 EIF4A3 EIF4B EIF4E2 EIF4EBP1 EIF4G3 EIF5 EIF5A EIF6 ELF2 ELOC ELOF1 ELP4 EMC6 EMD EMG1 EML1 ENO2 ENOPH1 ENTPD4 EPC1 EPCAM EPHA4 EPM2AIP1 EPN2 EPRS1 ERBIN ERG28 ERH ERI3 ERLEC1 ERP29 ESD ESRP1 ETF1 EVA1B EVL EXOSC1 EXOSC3 EXOSC5 EXOSC7 EXOSC8 EZR F11R FABP5 FABP7 FADS1 FAM107B FAM162A FAM174C FAM204A FAM217B FAM229B FAM89B FARP1 FARSA FASN FASTKD4 FAT1 FAT3 FBL FBN2 FBXO11 FBXO2 FBXW7 FDFT1 FDPS FEN1 FERMT1 FERMT2 FEZ1 FGF2 FGFR1 FGFR1OP2 FHL2 FIBP FIGN FKBP1A FKBP3 FKBP4 FKBP8 FLAD1 FLRT3 FLT1 FMR1 FNBP4 FNDC3A FOS FOXG1 FOXH1 FOXO1 FOXO3 FOXP1 FRAT2 FRMD4A FRYL FST FTH1 FTL FTSJ3 FUOM FUS FXR1 FXYD5 FYN FZD3 FZD5 FZD7 G2E3 G3BP1 G3BP2 G6PC3 GABARAPL2 GABRB3 GADD45A GADD45GIP1 GAL GAPDH GART GAS1 GATAD1 GATAD2B GCAT GCDH GCSH GDF11 GDI1 GDI2 GDPD2 GET3 GFER GFUS GGCT GGH GHITM GINS2 GKAP1 GLCCI1 GLG1 GLI3 GLO1 GLRX3 GLRX5 GMNN GNL3 GNPNAT1 GNPTAB GOLGA2 GOLGA4 GOLGA8B GOLGB1 GOLIM4 GOLM2 GPATCH2 GPATCH2L GPATCH4 GPBP1 GPM6A GPR176 GRTP1 GRWD1 GSK3B GSPT1 GSTA4 GSTO1 GSTP1 GSTZ1 GTF2H5 GTF2I GTF3C6 GTPBP4 GTSE1 GUCA1A GYG1 H1-0 H1-10 H1-2 H2AZ1 H4C3 HACL1 HAT1 HAX1 HDIP1 HECTD1 HELLS HELZ HERC2 HERC4 HES1 HES4 HES5 HES6 HESX1 HIKESHI HIPK2 HLA-C HLTF HMBS HMGA1 HMGA2 HMGB1 HMGB2 HMGB3 HMGN2 HMX1 HNRNPA3 HNRNPAB HNRNPD HNRNPF HNRNPM HNRNPR HOMER2 HOOK3 HP1BP3 HPS4 HSD17B10 HSD17B4 HSP90AA1 HSP90AB1 HSPA13 HSPA4 HSPA5 HSPA8 HSPA9 HSPB1 HSPD1 HSPE1 HSPH1 HUWE1 IAH1 IARS1 IBTK ICE2 ICMT ID1 ID2 ID3 ID4 IDH1 IDH2 IER2 IFI27L2 IFITM1 IFITM2 IFRD2 IFT38 IFT57 IFT81 IGDCC3 IGF1R IGF2BP2 IGF2BP3 IGFBP2 IGFBP5 IKBIP ILF2 IMMP1L IMP3 IMPA2 IMPDH2 ING4 INSIG2 INTU IPO5 IREB2 IRF2BP2 IRX2 ISOC2 ITGA6 ITGAV ITGB1 ITPA ITPK1 IVNS1ABP JAG1 JARID2 JMJD1C JPT1 JPT2 JTB JUN JUND KANSL1 KAT6A KAT6B KATNBL1 KCMF1 KDM3A KDM4B KDM5A KDM5B KDM6B KIAA0232 KIAA1958 KIDINS220 KIF1B KIF2A KIF3A KIF5B KLF3 KLHDC3 KLHDC8B KLHL24 KMT2A KMT2C KMT2E KMT5B KPNA2 KPNB1 KRAS KRT10 KRT18 KRTCAP3 KTN1 L1TD1 LAGE3 LAMP1 LAMTOR1 LAPTM4B LARP7 LARS1 LAS1L LCMT1 LCOR LCORL LDHA LDHB LENG8 LGR4 LHX2 LIN28A LINGO1 LITAF LMAN1 LMAN2 LMO4 LNPK LPCAT1 LPCAT3 LPP LRAT LRP2 LRP6 LRRC58 LRRC59 LRRC75A LSAMP LSM10 LSM12 LSM3 LSM4 LSR LTBP4 LTN1 LTV1 LUC7L3 LY6E LYAR LYPLA1 LYPLA2 LYRM2 LZIC MAB21L1 MACF1 MACROH2A1 MACROH2A2 MAD2L2 MAEA MAF MAF1 MAGED1 MAGI3 MAGOHB MAL2 MALSU1 MAN1A2 MAP1B MAP2 MAP3K13 MAP3K2 MAP7 MAP9 MAPK10 MARCKS MARCKSL1 MARK3 MARVELD3 MBOAT2 MBTPS1 MCM3 MCM4 MCM5 MCM6 MCM7 MCUR1 MDH1 MDH2 MDM4 MDN1 MEA1 MEAF6 MED13 MED13L MEIS1 MEIS2 MEST METRN METTL5 MEX3A MFGE8 MFHAS1 MGST1 MIB1 MID1 MID1IP1 MIF MIIP MIMS2 MIS18A MIS18BP1 MKI67 MKLN1 MLEC MLF2 MLLT11 MLST8 MMADHC MMD MPDU1 MPDZ MRPL11 MRPL12 MRPL13 MRPL14 MRPL15 MRPL16 MRPL17 MRPL18 MRPL20 MRPL21 MRPL27 MRPL28 MRPL3 MRPL32 MRPL33 MRPL34 MRPL37 MRPL4 MRPL41 MRPL47 MRPL49 MRPL50 MRPL51 MRPS12 MRPS15 MRPS16 MRPS18A MRPS18C MRPS2 MRPS23 MRPS26 MRPS34 MRPS7 MRPS9 MRTO4 MSI1 MSI2 MSL1 MSN MSRB2 MT-ATP6 MT-CO1 MT-CO2 MT-CO3 MT-CYB MT-ND1 MT-ND2 MT-ND4 MT-ND4L MT-ND5 MT-ND6 MTA3 MTCH1 MTCH2 MTHFD1L MTHFD2 MTHFS MTMR14 MTR MTX1 MXD4 MXI1 MXRA7 MYBL2 MYCBP2 MYEF2 MYH10 MYL12A MYL6 MYL9 MYO6 MZT2B N4BP2 N4BP2L2 NAA10 NAA15 NAA38 NAA50 NACC1 NAE1 NANOG NANS NAP1L1 NARS1 NASP NAV1 NAXE NBAS NBEA NCAM1 NCBP3 NDN NDUFA8 NDUFA9 NDUFAB1 NDUFAF4 NDUFB10 NDUFB3 NDUFB7 NDUFB9 NDUFC2 NDUFS3 NDUFS5 NDUFS6 NDUFS7 NDUFS8 NDUFV2 NELFE NELL2 NEO1 NF1 NFAT5 NHERF1 NHLRC2 NHLRC3 NHP2 NHSL1 NICOL1 NIFK NIP7 NIPBL NKAIN4 NKTR NLN NLRP1 NME1 NME4 NMRK2 NOL11 NOL7 NOLC1 NOP10 NOP16 NOP56 NOP58 NOSIP NOTCH1 NOVA1 NPEPPS NPM1 NPM3 NQO1 NR2F1 NR2F2 NR2F6 NR6A1 NRBP1 NREP NRIP1 NSD2 NSD3 NT5DC2 NTHL1 NTMT1 NUCB2 NUCLEOLIN NUDC NUDT1 NUDT15 NUDT16L1 NUDT3 NUDT4 NUDT5 NUF2 NUFIP2 NUMA1 NUP58 NUP62 NUSAP1 NUTF2 OAZ1 OBSL1 ODC1 ODF2L OGA OGT OLFML3 ORAI2 OSBPL8 OST4 OXR1 P3H4 P4HA1 P4HB PA2G4 PABPC4 PABPN1 PACSIN3 PAFAH1B1 PAICS PAIP2 PAK1IP1 PAK2 PALLD PANK3 PAPOLA PARK7 PARL PARP1 PAX6 PAXBP1 PBDC1 PBRM1 PCBP1 PCBP2 PCBP4 PCDH1 PCDH7 PCDH9 PCK2 PCM1 PCMTD1 PCNA PCNX4 PCYOX1 PDAP1 PDCD2 PDCD4 PDCD6 PDGFA PDHA1 PDHB PDIA3 PDIA4 PDK1 PDLIM1 PDLIM2 PDLIM5 PDLIM7 PDPN PDS5B PEBP1 PEG10 PEPD PERP PET100 PEX2 PFAS PFDN5 PFDN6 PFN1 PGAM1 PGAP1 PGD PGK1 PGM1 PGP PGRMC1 PHACTR2 PHACTR4 PHB1 PHB2 PHC1 PHC2 PHF10 PHF14 PHF20L1 PHF3 PHF5A PHF6 PHGDH PHIP PHKB PIAS1 PIAS2 PIGX PIK3R1 PIM1 PIM2 PIMREG PITHD1 PJA2 PKDCC PKM PKMYT1 PKN2 PLAAT3 PLCH1 PLCXD1 PLD3 PLEKHA1 PLEKHA8 PLEKHJ1 PLOD2 PLPP1 PLPP2 PLS3 PLTP PLXDC2 PMAIP1 PMEL PMF1 PNISR PNO1 PNP PNRC1 PODXL POGZ POLD2 POLR1D POLR1F POLR1G POLR2C POLR2E POLR2F POLR2I POLR3G POLR3K POMP POP5 POP7 POU5F1 POU5F1B PPAN PPAT PPDPF PPIA PPIF PPIH PPIL1 PPIP5K2 PPM1A PPM1G PPP1CA PPP1CC PPP1R14A PPP1R14B PPP1R9A PPP2CA PPP2R1A PPP2R5C PPP3CA PPP4C PPP4R3B PPT1 PRDM2 PRDX1 PRDX4 PRDX5 PRELID1 PREPL PRKAA2 PRKAR1A PRMT1 PRMT2 PRMT5 PRP4K PRPF31 PRPS1 PRPSAP1 PRR13 PRRC2B PRRT2 PRSS23 PRTG PRXL2A PSAT1 PSD3 PSIP1 PSMA2 PSMA3 PSMA4 PSMA5 PSMA7 PSMB1 PSMB2 PSMB3 PSMB4 PSMB5 PSMB6 PSMB7 PSMC1 PSMC2 PSMC3 PSMC4 PSMC5 PSMD1 PSMD11 PSMD14 PSMD2 PSMD3 PSMD4 PSMD6 PSMD7 PSME2 PSME3 PSMG1 PSPH PTBP1 PTEN PTGES2 PTGES3 PTH1R PTK2 PTMA PTMS PTN PTPN13 PTPRA PTPRD PTPRZ1 PTTG1IP PUM1 PUM2 PWP1 PXDN PYCARD PYCR1 PYM1 QDPR QKI R3HDM2 RAB11FIP2 RAB13 RAB31 RAB34 RAB3B RAB5IF RABAC1 RABGAP1 RABGAP1L RABL6 RAC1 RAC3 RAD21 RALA RALGPS2 RALY RAN RANBP1 RARRES2 RARS1 RASAL2 RASSF8 RAX RB1CC1 RBM12B RBM26 RBM3 RBM33 RBM39 RBM4 RBM42 RBM5 RBM6 RBM8A RBP1 RBPMS RBPMS2 RCC1 RCC2 RCN1 RCN2 RER1 RERE REV3L REX1BD REXO2 RFC2 RFC4 RFX3 RGS5 RHOA RHOBTB3 RICTOR RIOK3 RLF RMI2 RNASEH1 RND2 RND3 RNF145 RNF167 RNF5 RNMT RNPS1 RO60 ROCK2 ROMO1 ROR1 RPA2 RPA3 RPAP2 RPF2 RPL12 RPL13A RPL14 RPL15 RPL21 RPL23 RPL23A RPL27 RPL27A RPL30 RPL31 RPL32 RPL34 RPL35 RPL35A RPL36 RPL36A RPL36AL RPL37 RPL37A RPL38 RPL39 RPL39L RPL4 RPL41 RPL7L1 RPL8 RPLP2 RPP25 RPP30 RPS11 RPS15 RPS15A RPS17 RPS19 RPS19BP1 RPS2 RPS20 RPS21 RPS24 RPS25 RPS26 RPS27 RPS27L RPS28 RPS29 RPS3 RPS4Y1 RPS5 RPS6 RPS8 RPS9 RPSA RRAS2 RRM2 RRP1 RRP1B RRP36 RRP7A RRP9 RRS1 RSBN1 RSBN1L RSF1 RSL1D1 RSL24D1 RSRC2 RSRP1 RTCB RTN4 RTRAF RUFY3 RUVBL1 RUVBL2 RYK S100A11 S100A13 S100A6 SAE1 SALL3 SALL4 SAMM50 SAP18 SAP30 SAT2 SATB1 SCAF11 SCAND1 SCARB2 SCGB3A2 SCNN1A SCOC SCRN1 SDAD1 SDC2 SDCBP SDHD SDK2 SEC14L1 SEC31A SEC61G SEC62 SELENOH SELENOK SELENOW SEMA3A SEMA5A SEMA6A SEPHS1 SERBP1 SERF2 SERINC1 SERP1 SERPINB6 SERPINB9 SERPINH1 SESN3 SESTD1 SET SETD2 SETD5 SF3A3 SF3B4 SFPQ SFRP1 SFRP2 SFSWAP SFXN1 SGCE SGO2 SH3GLB1 SHISA2 SHMT2 SHPRH SHROOM3 SHTN1 SINHCAF SIVA1 SIX3 SIX6 SKIC3 SLC16A1 SLC1A5 SLC22A17 SLC25A11 SLC25A36 SLC25A37 SLC25A39 SLC25A4 SLC25A5 SLC25A6 SLC29A1 SLC2A1 SLC2A3 SLC33A2 SLC36A4 SLC38A1 SLC39A1 SLC39A10 SLC39A6 SLC3A2 SLC44A1 SLC4A7 SLC5A3 SLC5A6 SLC6A8 SLC7A3 SLC7A5 SLIRP SLITRK5 SLK SLX9 SMAD2 SMAD5 SMARCA1 SMARCC2 SMARCE1 SMC4 SMC5 SMCHD1 SMG1 SMIM26 SMIM30 SMIM8 SMPDL3B SMS SNAPC3 SNCA SNF8 SNRNP25 SNRNP40 SNRPA SNRPA1 SNRPB SNRPC SNRPD1 SNRPD3 SNRPN SNU13 SOCS2 SON SORBS2 SOX11 SOX2 SOX21 SOX4 SOX9 SP3 SPAG16 SPAG9 SPARC SPATS2 SPEN SPINT1 SPINT2 SPOCK1 SPOP SPSB2 SPTAN1 SREK1 SREK1IP1 SRGAP3 SRI SRM SRPK2 SRRT SRSF2 SRSF3 SRSF5 SRSF7 SS18L2 SSB SSBP1 SSBP2 SSBP4 SSNA1 SSR1 SSR3 SSRP1 SSU72 SSX2IP STARD7 STIP1 STOM STOML2 STRAP STX16 SUB1 SUCO SUGP2 SUMO1 SUPT16H SUPT4H1 SURF2 SVIL SYNCRIP SYNE2 SYT1 SYT11 SYT6 TAB2 TAF7 TAF9 TALDO1 TAOK1 TARS1 TASOR TBC1D5 TBCA TBCB TBL1XR1 TCAF1 TCEA1 TCEAL9 TCF12 TCF25 TCF4 TCF7L1 TCN2 TCOF1 TCP1 TEAD1 TEAD2 TECR TENM3 TENT5B TERF1 TERF2IP TFDP2 TGFBR1 TGIF1 THAP12 THOC2 THOC6 THOC7 THRAP3 THYN1 TIA1 TIMCC TIMM10 TIMM13 TIMM22 TIMM44 TIMM50 TIMM8A TIMP1 TK1 TKT TLCD1 TLE4 TM2D1 TM2D2 TM9SF4 TMBIM6 TMCO1 TMED4 TMEM106B TMEM106C TMEM123 TMEM126B TMEM132A TMEM141 TMEM147 TMEM14B TMEM158 TMEM160 TMEM167A TMEM183A TMEM208 TMEM223 TMEM245 TMEM47 TMF1 TMSB10 TMSB15A TMSB4X TMX1 TMX2 TNFRSF10B TNFRSF12A TNKS TNPO3 TNRC6B TNRC6C TOMM22 TOMM40 TOP2A TOP2B TP53 TP53BP1 TP53I3 TPBG TPD52L2 TPI1 TPM3 TPX2 TRA2A TRAP1 TRAPPC2L TRAPPC6A TRIAP1 TRIM24 TRIM28 TRIM44 TRIM71 TRIM8 TRIP11 TRIP12 TRIP6 TRMT10C TRNP1 TRPM3 TSC22D1 TSFM TSN TSPAN18 TSPAN3 TSR1 TSTD1 TTC1 TTC14 TTC17 TTC28 TTC3 TTYH1 TTYH3 TUBA1A TUBA1B TUBA1C TUBB TUBB4B TUBB6 TUFM TULP4 TUSC3 TUT4 TXN TXNDC12 TXNDC17 TXNIP UBA6 UBB UBC UBE2B UBE2E3 UBE2G1 UBE2I UBE2L3 UBE2M UBE2N UBE2S UBE2T UBL5 UBN2 UBR5 UBXN2A UBXN4 UBXN7 UCHL1 UCHL3 UFD1 UFL1 UFM1 UGCG UGP2 UGT8 UMPS UNG UPF2 UPP1 UQCC3 UQCRB UQCRC1 UQCRFS1 UQCRH URM1 USO1 USP16 USP3 USP33 USP34 USP44 USP47 USP9X UTF1 UTP18 UTP20 UTP4 UTRN VAMP2 VANGL2 VASH2 VASP VAT1 VCL VCP VDAC2 VEGFA VEGFB VEZF1 VEZT VGLL4 VIM VPS13A VPS13C VPS25 VPS28 VPS29 VPS35 VRTN VSIG10 WAC WARS1 WASF1 WASF3 WDHD1 WDR1 WDR18 WDR43 WDR46 WDR54 WDR74 WDR77 WDR83OS WSB1 XBP1 XIAP XRCC5 XRCC6 XRN2 XTBD1 YAP1 YARS1 YBX1 YBX3 YIF1A YIPF4 YME1L1 YPEL1 YTHDC1 YTHDF2 YWHAB YWHAH ZBED11 ZBTB10 ZC3H13 ZC3H6 ZC3H7A ZCCHC17 ZCRB1 ZDHHC12 ZEB1 ZEB2 ZFC3H1 ZFHX4 ZFP36L1 ZFP42 ZFR ZFYVE16 ZHX1 ZKSCAN1 ZMAT3 ZMIZ1 ZMYM2 ZMYND11 ZNF148 ZNF292 ZNF33A ZNF397 ZNF428 ZNF445 ZNF451 ZNF462 ZNF518A ZNF521 ZNF532 ZNF608 ZNF618 ZNF638 ZNF644 ZNF652 ZNF664 ZNF791 ZNF814 ZNF91 ZNRD2 ZNRF1 ZPR1 ZRANB2 ZSCAN10 ZSCAN18 ZWINT

Column: 13287_2025_4843_MOESM6_ESM.xlsx-c4-Genes
Genes (1068): ABRACL ACAT2 ACKR3 ACOT13 ACTB ACTG1 ACTN1 ACYP1 ADD3 ADH5 ADISSP ADRM1 AGTRAP AHCY AHI1 AHR AIF1L AKAP1 AKAP12 AKIRIN1 AKR1A1 ALDH1A1 ALDH1A3 ALPL AMIGO2 AMPH ANKRD12 ANLN ANP32B ANP32E ANXA11 ANXA2 AP1M2 AP2M1 AP2S1 APCDD1 APEX1 APLP2 APOC1 APOE APRT ARF3 ARG2 ARHGAP11A ARHGAP21 ARHGAP33 ARHGAP5 ARID1B ARL2 ARL4A ARL4C ARL6IP1 ARL6IP6 ARLN ARPC2 ARPC3 ARPC4 ASAP2 ASF1B ASH1L ASNS ASPM ASXL1 ATAD2 ATAD5 ATIC ATP5F1A ATP5F1B ATP5F1D ATP5MC1 ATP5MC3 ATP5PD ATP5PO ATP6V0B ATP6V1G1 AURKA AURKAIP1 AURKB B2M BARD1 BASP1 BAX BAZ1A BAZ1B BAZ2B BCAT1 BEX1 BEX2 BEX3 BIN1 BIRC5 BMERB1 BRCA1 BRCA2 BRD8 BRIP1 BRK1 BST2 BTF3 BTG1 BTG3 BUB1 BUB1B BUB3 C1QBP C21orf58 C5orf24 CADM2 CALD1 CALM1 CALM2 CALM3 CALR CAND1 CAP1 CAPN1 CARHSP1 CBX1 CBX3 CBX5 CCDC14 CCDC167 CCDC18 CCDC34 CCDC82 CCDC85B CCDC88A CCL2 CCNA2 CCNB1 CCNB2 CCND1 CCND2 CCNF CCP110 CCT2 CCT3 CCT6A CCT7 CCT8 CD24 CD47 CD63 CD9 CDC123 CDC20 CDC25B CDC25C CDC27 CDCA2 CDCA3 CDCA4 CDCA8 CDH1 CDH11 CDH2 CDK1 CDK19 CDK5RAP2 CDKN1B CDKN3 CDON CENPA CENPC CENPE CENPF CENPK CENPL CENPM CEP135 CEP152 CEP192 CEP295 CEP350 CEP41 CEP43 CEP44 CEP55 CEP57 CEP57L1 CEP70 CEP78 CEP97 CFL1 CHD7 CIBAR1 CIP2A CIT CKAP2 CKAP2L CKAP4 CKAP5 CKB CKS1B CKS2 CLDN1 CLDN6 CLDN7 CLEC19A CLTA CMC2 CNMD CNN2 CNPY2 CNTLN CNTNAP2 CNTRL COA4 COL2A1 COL4A2 COL9A1 COL9A2 COLEC12 COPE COX4I1 COX5A COX5B COX7C COX8A COXFA4 CPAMD8 CPAP CPE CRABP1 CRABP2 CRB1 CRIM1 CRIP2 CRIPTO CRMP1 CSRP2 CTCF CTDSPL2 CTNNA2 CTSC CTSD CTSV CTTN CUTA CXADR CYB5A CYBA CYC1 CYCS CYP1B1 DAAM1 DACH1 DAPL1 DBF4 DBI DCAF13 DCAF7 DCBLD2 DCTN3 DCTPP1 DCUN1D5 DDB2 DDIT4 DDT DDX18 DDX21 DEK DEPDC1 DEPDC1B DHCR24 DHCR7 DHFR DIAPH3 DIPK1C DKK3 DLGAP5 DLK1 DMKN DNAJC1 DNAJC9 DNMT3B DPPA4 DPYSL3 DSEL DSP DTL DTYMK DYNLL1 DZIP1 EBNA1BP2 EBP ECH1 ECHS1 ECT2 EEF1E1 EEF2 EFHD2 EFNA5 EFNB2 EGFL7 EGFR EGR1 EI24 EIF1 EIF2S2 EIF3A EIF3B EIF3D EIF3G EIF3I EIF3K EIF4A1 EIF4B EIF4EBP1 EIF5A EIF6 ELP4 EMC6 EMG1 EML1 EPB41L2 EPCAM EPHA4 ERG28 ERICH5 ERP29 ESCO2 ETF1 EXOSC5 EZH2 FAAP20 FABP5 FABP7 FADS1 FAM111A FAM161A FAM174C FANCD2 FANCI FASN FAT1 FAT3 FBLN1 FBN1 FBN2 FBXO2 FBXO5 FDFT1 FDPS FERMT2 FEZ1 FGF9 FGFBP3 FGFR1 FIGN FIS1 FKBP1A FKBP1B FKBP3 FKBP4 FKBP8 FLRT3 FNBP4 FOS FOSB FOXG1 FOXH1 FOXM1 FOXP1 FOXP2 FRAT2 FRMD4B FTH1 FTL FXYD5 FZD5 FZD7 G2E3 G3BP2 G6PC3 GADD45GIP1 GAL GAPDH GAS1 GAS2L3 GCSH GDI2 GET3 GGCT GGH GJA1 GKAP1 GLRX3 GNL3 GOLGA4 GOLIM4 GPATCH4 GPC3 GPC6 GPM6A GPSM2 GRIA4 GRTP1 GSTM3 GSTP1 GTF3C6 GTSE1 GXYLT1 GYG1 H1-10 H1-2 H1-3 H1-4 H1-5 H2AC20 H2AX H2AZ1 H2AZ2 H3C2 H4C3 HCFC1R1 HELLS HIGD2A HIRIP3 HJURP HK1 HLA-C HLTF HMGA1 HMGA2 HMGB1 HMGB2 HMGN2 HMGN3 HMGN5 HMMR HMX1 HNRNPA2B1 HNRNPF HNRNPM HNRNPR HOMER2 HP1BP3 HSD17B10 HSD17B2 HSP90AB1 HSP90B1 HSPA13 HSPA4 HSPA8 HSPA9 HSPD1 HSPE1 ID2 IDH1 IFITM3 IGFBP2 IGFBP5 IGSF9 IKBIP ILF2 IMMP1L IMP3 IMP4 INCENP INPP5F ISOC2 ITGAE ITGB1BP1 ITGB3BP ITGB5 ITM2B ITM2C ITPA JARID2 JUN KIAA0586 KIF11 KIF14 KIF15 KIF18A KIF20A KIF20B KIF22 KIF23 KIF2C KIF4A KIF5B KIF5C KIFC1 KMT2A KMT2E KMT5A KNL1 KNSTRN KNTC1 KPNA2 KRT18 KRT19 KRT8 KXD1 L1TD1 LAMP1 LAMTOR1 LAMTOR4 LAPTM4B LBR LCMT1 LCORL LDHA LDHB LGR4 LHX2 LIG1 LIN28A LITAF LMAN1 LMNB1 LMNB2 LPCAT1 LPGAT1 LRP2 LSM5 LSR LTAP1 LTBP4 LUC7L3 LY6E LYPLA2 MAB21L1 MAB21L2 MACROH2A1 MAD2L1 MAD2L2 MAGED2 MAGI3 MAL2 MAN1A1 MAP1B MAP1LC3B MAP2 MARCKS MARCKSL1 MBOAT2 MCM3 MCM5 MDC1 MDFIC MDH2 MDN1 MEIS1 MELK MEST MFGE8 MGME1 MGST1 MIB1 MIS18BP1 MKI67 MLEC MLLT11 MMS22L MND1 MORF4L2 MPHOSPH9 MRE11 MRPL11 MRPL12 MRPL15 MRPL20 MRPL28 MRPL3 MRPL37 MRPS12 MRPS15 MRPS2 MRPS23 MRPS34 MRPS7 MRTO4 MSI1 MSI2 MSMO1 MT-CO2 MT-CO3 MT-CYB MT-ND1 MT-ND4L MT-ND6 MTA3 MTCH1 MTCH2 MXD3 MYEF2 MYL12A MYL12B MYL6 MYL9 MYO10 MZT1 MZT2B N4BP2 NAP1L1 NBEA NBL1 NCAM1 NCAPD2 NCAPD3 NCAPG NCAPH NDC80 NDE1 NDUFAB1 NDUFB10 NDUFB8 NDUFB9 NDUFS2 NDUFS5 NDUFS6 NDUFS8 NDUFV2 NECAB2 NEK2 NEMP1 NES NHERF1 NHLRC2 NHLRC3 NHP2 NID1 NIFK NIPBL NIPSNAP1 NKTR NLN NME1 NME4 NOB1 NOP10 NPM1 NPM3 NQO2 NR1D2 NR2F1 NR6A1 NRIP1 NSD2 NT5C3A NT5DC2 NTHL1 NUCKS1 NUDCD2 NUDT4 NUF2 NUP58 NUSAP1 OAZ1 OCIAD2 ODC1 ODF2 ODF2L ORC6 P4HA1 PAICS PAIP2 PALLD PARK7 PARPBP PAX6 PBK PBX1 PCDH7 PCDH9 PCLAF PCM1 PCNA PCNT PCNX4 PDCD2 PDCD6 PDHB PDLIM1 PDLIM5 PDS5B PEBP1 PEPD PERP PFDN4 PFDN6 PFN1 PGAM1 PGK1 PHACTR2 PHACTR4 PHB1 PHB2 PHC1 PHF3 PHGDH PHIP PHTF2 PIAS1 PIF1 PIK3R1 PIMREG PJA2 PKN2 PKP4 PLAAT3 PLCH1 PLEKHA5 PLEKHJ1 PLK1 PLPP3 PLS3 PLTP PMAIP1 PMF1 PNRC2 PODXL POGZ POLR1D POLR2E POLR2F POLR2H POLR3G POLR3K POMP POP7 POU3F1 POU5F1 PPIA PPP1CA PPP1R14B PPP2R1A PPP2R5C PRC1 PRDX1 PRDX5 PRELID1 PRKAA2 PRKAR2A PRKDC PRMT1 PRPSAP1 PRR11 PRRT2 PRTG PSAT1 PSMA1 PSMA2 PSMA3 PSMA5 PSMA7 PSMB1 PSMB2 PSMB3 PSMB4 PSMB5 PSMB6 PSMB7 PSMC4 PSMC5 PSMD11 PSMD2 PSMD3 PSMD4 PSMD7 PSRC1 PTGES2 PTGR3 PTH2 PTMS PTN PTPRD PTPRZ1 PTTG1 PUF60 RAB25 RAB31 RAB34 RABAC1 RAC1 RAC3 RACGAP1 RACK1 RAD21 RAD51AP1 RAN RANGAP1 RAX RB1CC1 RBBP4 RBBP7 RBM3 RBM8A RBMS1 RBPMS RCN2 RDH10 RDX RELN REXO2 RFC1 RFC3 RHEB RHNO1 RHOBTB3 RIF1 RND2 RNF157 ROCK2 RORB RPL10A RPL12 RPL15 RPL19 RPL22L1 RPL23A RPL3 RPL31 RPL36AL RPL37A RPL38 RPL39 RPL7L1 RPL8 RPS17 RPS19BP1 RPS2 RPS21 RPS29 RPS3 RPS5 RPS9 RPSA RRAS2 RRM1 RRM2 RRP36 RSBN1 RSL1D1 RSRC2 RTCB RTKN2 RTRAF S100A10 S100A11 S1PR3 SACK1D SALL2 SALL4 SAMD11 SAP18 SAP30 SAT1 SCAF11 SCAND1 SCARB2 SCG5 SCLT1 SEC61B SELENOH SELENOK SELENOW SEMA3A SEMA5A SEMA6A SEPHS1 SERBP1 SERF2 SERP1 SERPINH1 SET SETD2 SEZ6L2 SFRP1 SFRP2 SGO1 SGO2 SH3BGRL3 SHMT2 SINHCAF SIX3 SIX6 SKA2 SKA3 SLC16A1 SLC1A5 SLC25A3 SLC25A39 SLC25A4 SLC25A5 SLC25A6 SLC2A3 SLC39A1 SLC3A2 SLC4A7 SLC4A8 SLC6A8 SLF1 SLITRK5 SLK SMAD2 SMAD9 SMC1A SMC2 SMC3 SMC4 SMC5 SMCHD1 SMS SNCA SNF8 SNRPA SNRPA1 SNRPB SNRPD3 SNRPN SNU13 SORCS1 SOX11 SOX2 SOX4 SPAG5 SPARC SPC24 SPC25 SPDL1 SPHK1 SPINT1 SPINT2 SPOCK1 SRGAP2B SRGAP2C SRI SRM SRP14 SS18L2 SSB SSBP1 SSBP2 SSU72 SSX2IP STAG2 STMN1 STOML2 STRAP SUB1 SUCO SUGP2 SUPT4H1 SUZ12 SYNPR SYT1 TACC3 TAF9 TAGLN TALDO1 TARS1 TBCB TBL1XR1 TBX2 TCEAL8 TCF12 TENM3 TENT4A TERF1 TFDP2 TGFB2 THOC6 THY1 THYN1 TIMM13 TKT TM7SF2 TMEM106C TMEM107 TMEM147 TMEM167A TMEM245 TMPO TMSB15A TMSB4X TNFRSF12A TNNT1 TOMM22 TOMM40 TOP2A TOX TPBG TPI1 TPM1 TPM3 TPR TPX2 TRAF4 TRAP1 TRAPPC6A TRIM24 TRIM28 TRIM59 TRIM71 TRIP6 TROAP TRPM3 TSC22D1 TSTD1 TTC3 TTF2 TTK TTYH1 TUBA1A TUBA1B TUBA1C TUBB2A TUBB2B TUBB4B TUFM TXN TXNDC17 TYMS UACA UBALD2 UBC UBE2C UBE2H UBE2M UBE2N UBE2S UBE2T UCHL1 UCHL3 UGP2 UNG UPP1 UQCRC2 UQCRH URI1 USP1 USP44 VASP VCP VDAC2 VIM VPS25 VSX2 WDR1 WDR18 WDR74 WEE1 WFDC2 WNT5A XPO1 XRCC2 YARS1 YBX3 YIF1A YPEL1 YTHDF2 YWHAB ZBTB10 ZEB2 ZFHX4 ZFP36L2 ZHX1 ZMYM1 ZNF148 ZNF292 ZNF519 ZNF581 ZNF704 ZWINT

Column: 13287_2025_4843_MOESM6_ESM.xlsx-c5-Genes
Genes (1127): ABAT ABI2 ABLIM1 ABRACL ACAA2 ACAT2 ACOT7 ACTB ACTN1 ADAM17 ADAMTS6 ADGRL2 ADI1 ADISSP ADRM1 AFDN AFF4 AGO3 AGPAT4 AGTRAP AHCY AHI1 AIMP2 AK3 AKAP12 AKAP9 AKIRIN1 AKR1A1 AKR1B1 AKT3 ALPL ANKRD12 ANKRD26 ANXA11 ANXA2 AP1M2 AP2M1 AP2S1 APC APEH APLP2 APOC1 APOE APRT ARF3 ARGLU1 ARHGAP21 ARHGAP5 ARID3A ARID4A ARID4B ARK2C ARL2 ARL2BP ARL4A ARL6IP1 ARL6IP5 ARMCX3 ARPC1A ARPC2 ARPC3 ARPC4 ARPC5L ARPP19 ARRDC3 ASAP1 ASH1L ASNS ASPM ATAD1 ATF7IP ATIC ATM ATN1 ATP1B2 ATP2B4 ATP5F1B ATP5MC1 ATP5MC3 ATP5PD ATP5PO ATP6V0B ATP6V0E1 ATRX ATXN2 AURKA AURKAIP1 AURKB BANF1 BAX BAZ1A BAZ2B BBLN BBX BCAP31 BCAT1 BCL11A BCL2L12 BIRC5 BKGD BLCAP BNIP3 BNIP3L BOC BRAF BRWD1 BSG BST2 BTF3 BTG1 BTG3 BUB1B BUB3 C12orf75 C14orf119 C1QBP C5orf24 CACYBP CADM1 CALM1 CALR CAMK2N1 CAND1 CAP1 CAPN1 CAPZA2 CAPZB CARHSP1 CASK CBX5 CCDC112 CCDC14 CCDC167 CCDC34 CCDC85B CCDC88A CCN1 CCNA2 CCNB1 CCNB2 CCND2 CCNL1 CCT2 CCT3 CCT4 CCT5 CCT6A CCT7 CCT8 CD24 CD46 CD47 CD63 CD81 CD82 CD9 CD99 CDC123 CDC20 CDH1 CDH2 CDH6 CDK1 CDK13 CDKN1B CDKN1C CDKN3 CDO1 CDT1 CELF2 CELSR2 CEMIP2 CENPE CENPF CENPN CENPV CENPW CENPX CEP290 CFL1 CHAF1A CHCHD10 CHD9 CKB CKS1B CKS2 CLDN6 CLDN7 CLIC1 CLIP3 CLTA CLU CMBL CNDP2 CNMD CNN2 CNN3 CNTFR CNTLN CNTNAP2 CNTNAP3B COA4 COL11A1 COL18A1 COL4A5 COL4A6 COMMD4 COMMD6 COPE COTL1 COX5A COX5B CPNE3 CRABP1 CRABP2 CRB2 CREB5 CRIPTO CRMP1 CRYZL1 CSE1L CSRNP3 CTNNB1 CTNNBIP1 CTNND2 CTSC CTSD CTSV CTTN CUL3 CUTA CXADR CXXC4 CYB5A CYBA CYC1 CYCS CYP1B1 DAAM1 DACH1 DAPL1 DAZAP1 DBI DCUN1D5 DCX DDIT4 DDOST DDR1 DDT DDX17 DDX21 DDX39A DHCR24 DHX40 DICER1 DKC1 DLGAP5 DLK1 DMKN DMTF1 DNAJC1 DNMT3B DOCK7 DPPA4 DPY30 DPYSL2 DPYSL3 DPYSL5 DSC2 DSEL DSP DTNA DTYMK DYNC2I1 DYNLL1 DYRK2 EBNA1BP2 EBP ECT2 EEF1A1 EEF1B2 EEF1E1 EEF2 EFHD2 EFNA5 EFNB1 EFNB2 EGR1 EI24 EID1 EIF2S2 EIF3A EIF3B EIF3G EIF3I EIF3K EIF4EBP1 EIF5A EIF6 EMC6 EMG1 EMX2 EPCAM EPHA4 EPM2AIP1 ERP29 ESD EZR F2R FAAP20 FABP7 FADS1 FAM133B FAM171B FAM174C FAM204A FAM217B FAM227A FAM229B FARP1 FAT4 FBN2 FBXO2 FBXW11 FEN1 FERMT2 FEZ1 FEZF2 FGD4 FGFBP3 FGFR1 FIBP FILIP1 FKBP1A FKBP4 FKBP8 FMNL2 FNDC3A FOS FOXG1 FOXH1 FOXP1 FRAT2 FRMD4B FRYL FTH1 FTL FXYD5 FXYD6 FZD2 FZD3 FZD5 G3BP2 G6PC3 GADD45GIP1 GAL GAPDH GAS1 GCSH GDF11 GET3 GGCT GJA1 GKAP1 GLCCI1 GLI3 GLRX3 GLRX5 GMNN GNAI2 GOLGA4 GOLGA8A GOLGA8B GOLM1 GPATCH2L GPATCH4 GPBP1 GPC1 GPC3 GPC4 GPI GPM6A GPM6B GRN GRTP1 GSTM3 GSTO1 GSTP1 GTF2I GTSE1 GYG1 H1-0 H1-10 H1-2 H2AC25 H2AX H2AZ1 H4C3 HCFC1R1 HDIP1 HES1 HES4 HES5 HIPK2 HK2 HLA-C HMGA1 HMGA2 HMGB2 HMGB3 HMGCR HMGCS1 HMGXB4 HMMR HMX1 HNRNPAB HNRNPD HNRNPF HNRNPM HOMER2 HOOK3 HSD17B10 HSP90AA1 HSP90AB1 HSPA4 HSPA4L HSPA8 HSPA9 HSPD1 HSPE1 IAH1 ICMT ID3 ID4 IDI1 IFI27L2 IFITM3 IFRD2 IGDCC3 IGF2BP2 IGFBP2 IGFBP5 ILF2 IMP3 IMPA2 IMPDH2 INSIG2 INTU IQGAP2 IRF2BP2 ISOC2 ITGB5 ITGB8 ITM2B JADE1 JUN JUND KANSL1 KAT6A KAT6B KDELR1 KDM3A KDM6B KHDRBS3 KIDINS220 KIF11 KIF1B KIF20B KIF22 KIF2C KIF3A KIF5B KLHDC8B KMT2A KMT2C KMT2E KMT5B KNSTRN KPNA2 KPNA4 KRT18 KRT19 KRT8 L1TD1 LAGE3 LAMB1 LAMP1 LAMTOR1 LAMTOR4 LAPTM4A LAPTM4B LCOR LDHA LDHB LGR4 LHX2 LIMCH1 LIN28A LITAF LIX1 LMAN1 LNPK LPCAT1 LRP2 LRP6 LRRN1 LSAMP LSM3 LSM4 LSR LTBP4 LUC7L3 LY6E LYPLA2 LYRM2 MAB21L1 MACROH2A1 MAD2L1 MAD2L2 MAGED1 MAL2 MAN1A2 MAN2A1 MAP1B MAP2 MAP6 MAP9 MAPK10 MARCKS MAT2B MBD5 MCL1 MCM3 MCM5 MDH1 MDH2 MDK MDM4 MDN1 MEIS2 METRN METTL9 MEX3A MFGE8 MGST1 MIB1 MID1 MIF MIMS2 MIS18A MIS18BP1 MKI67 MKLN1 MLEC MMS22L MOB3B MPDZ MRPL11 MRPL12 MRPL14 MRPL15 MRPL20 MRPL28 MRPL34 MRPL37 MRPL51 MRPS12 MRPS15 MRPS16 MRPS2 MRPS34 MRPS7 MSI1 MSL1 MSMO1 MT-ATP6 MT-CO1 MT-CO2 MT-CO3 MT-CYB MT-ND1 MT-ND2 MT-ND3 MT-ND4 MT-ND5 MTCH1 MTCH2 MTF2 MTHFD2 MTR MXI1 MYBL2 MYH9 MYL12A MYL12B MYL6 MYL9 MYO10 MYO6 MZT2B N4BP2 N4BP2L2 NAA10 NAA38 NANS NAP1L1 NASP NAV1 NCAPG NDN NDUFAB1 NDUFB10 NDUFB8 NDUFB9 NDUFS6 NDUFV2 NECTIN2 NECTIN3 NEDD4L NES NF1 NHLRC2 NHP2 NHSL1 NICOL1 NKTR NLRP1 NME1 NME4 NOP56 NOTCH1 NOVA1 NPM1 NPM3 NQO2 NR2F1 NR2F6 NR6A1 NRBP1 NREP NSD3 NT5DC2 NUAK1 NUCKS1 NUDC NUDT1 NUDT3 NUF2 NUFIP2 NUSAP1 NUTF2 OAZ1 OAZ2 OCIAD2 ODC1 OSTC OXR1 P4HA1 P4HB PA2G4 PABPN1 PAFAH1B1 PAK2 PALLD PAM PANK3 PAPOLA PARK7 PAXBP1 PCDH7 PCNX4 PDCD2 PDCD4 PDIA3 PDK1 PDLIM1 PDPN PEBP1 PEG10 PERP PFN1 PGAM1 PGD PHACTR2 PHB1 PHB2 PHC1 PHF10 PHF14 PHF20L1 PHF3 PHF6 PHGDH PHIP PIAS2 PIH1D1 PIMREG PJA2 PKDCC PKN2 PLAAT3 PLAG1 PLCXD1 PLEKHA5 PLEKHJ1 PLK1 PLOD2 PLP1 PLS3 PMAIP1 PMEL PMF1 PNISR PNRC1 PODXL POLR1D POLR2E POLR2L POLR3G POLR3K POMP POP7 POU3F1 POU3F3 POU5F1 PPA1 PPIA PPIP5K2 PPP1CA PPP1R14B PPP1R9A PPP4R2 PPP4R3B PRDM16 PRDX1 PRDX3 PRDX4 PRDX5 PRDX6 PRELID1 PREPL PRKAA2 PRMT1 PRMT2 PRP4K PRR13 PRRC2B PRSS23 PRTG PSAT1 PSD3 PSIP1 PSMA2 PSMA3 PSMA4 PSMA5 PSMA7 PSMB1 PSMB2 PSMB3 PSMB4 PSMB5 PSMB6 PSMB7 PSMC3 PSMC4 PSMC5 PSMD1 PSMD2 PSMD3 PSMD7 PSME2 PSMG1 PSRC1 PTBP1 PTBP2 PTGES2 PTGES3 PTMA PTPRA PTPRD PTPRZ1 PTTG1 PUF60 PURB PYCR1 QKI QPRT RAB11FIP2 RAB13 RAB25 RAB31 RAB34 RAB3B RAB8B RABGAP1 RABL6 RAC1 RAC3 RAI14 RAN RANBP1 RARRES2 RASGRP1 RASSF8 RAX RBM12B RBM25 RBM26 RBM33 RBM39 RBM6 RBM8A RBMS1 RBP1 RBPJ RBPMS RBPMS2 REV3L REXO2 RFX3 RHOA RHOBTB3 RLF RND2 RND3 RNF130 RNPC3 RO60 ROCK2 RPL10A RPL12 RPL14 RPL15 RPL23 RPL3 RPL31 RPL34 RPL36A RPL36AL RPL37A RPL38 RPL39 RPL8 RPS11 RPS17 RPS19 RPS19BP1 RPS2 RPS21 RPS24 RPS27 RPS27L RPS29 RPS3 RPS4X RPS5 RPS6 RPS9 RPSA RRBP1 RRP36 RSF1 RSRC2 RTCB RTRAF RUFY3 S100A10 S100A11 S100A13 SALL4 SAP18 SAP30 SCD SCRN1 SCUBE3 SDK2 SEC11A SEC11C SEC31A SELENOH SELENOW SEMA3A SEMA6A SENP7 SEPHS1 SERBP1 SERF2 SERPINH1 SESTD1 SET SETBP1 SFPQ SFRP2 SFXN1 SGCE SGO1 SGO2 SH3BGRL SHC1 SHMT2 SHPRH SHROOM3 SINHCAF SIVA1 SIX3 SIX6 SLC1A5 SLC25A3 SLC25A36 SLC25A39 SLC25A4 SLC25A5 SLC25A6 SLC29A1 SLC2A1 SLC2A3 SLC39A1 SLC39A6 SLC3A2 SLC4A7 SLC7A8 SLIT2 SLITRK5 SMAD5 SMARCD2 SMIM30 SNAPC3 SNRNP25 SNRPA1 SNRPB SNRPC SNRPD3 SNRPN SNU13 SNX13 SORBS2 SOX11 SOX2 SOX3 SOX5 SOX6 SOX9 SPAG9 SPARC SPEN SPINT1 SPINT2 SPOCK1 SQLE SREBF2 SRGAP3 SRM SRPK2 SRSF2 SRSF3 SRSF4 SRSF5 SSBP1 SSNA1 SSR3 SSU72 STARD4 STIP1 STMN1 STOML2 STOX2 SUPT4H1 SURF4 SVIL SYNE2 SYT11 TACC3 TAF7 TAF9 TAGLN TALDO1 TAOK1 TARS1 TBL1XR1 TCAF1 TCF4 TCOF1 TEAD1 TECR TERF1 TERF2IP TET1 TGIF1 THOC6 THY1 TIMCC TIMM13 TK1 TKT TLE4 TMEM106B TMEM123 TMEM131 TMEM141 TMEM147 TMEM14B TMEM47 TMSB15A TMSB4X TNFRSF12A TNNT1 TNRC18 TNRC6B TNRC6C TOMM20 TOMM22 TOMM40 TOP2A TOX3 TP53BP2 TPBG TPM1 TPM2 TPM3 TPX2 TRAF4 TRIM2 TRIM24 TRIM28 TRIM71 TRIP6 TRMT112 TRPM3 TSLIG3B TSPAN18 TSPAN3 TSPAN5 TSTD1 TTC28 TTC3 TTYH1 TTYH3 TUBA1A TUBA1B TUBA1C TUBB TUBB2A TUBB2B TUBB4B TUBB6 TUFM TUT4 TXN TXNDC17 TXNIP UACA UBB UBE2C UBE2M UBE2S UBL3 UBXN2A UBXN7 UCHL1 UFL1 UGP2 UQCRC1 UQCRH USP16 USP3 USP44 USP47 VAMP2 VANGL2 VASP VCAN VCL VCP VDAC2 VEGFA VEZT VIM VPS13C VPS25 WASF1 WASF3 WDR1 WDR54 WSB1 XIAP XRCC5 XRCC6 YARS1 YBX3 YWHAB ZBTB20 ZCRB1 ZDBF2 ZEB1 ZFAND5 ZFHX3 ZFHX4 ZFP36L1 ZFP36L2 ZFR ZIC2 ZKSCAN1 ZMAT1 ZMAT3 ZMIZ1 ZMYM2 ZNF254 ZNF292 ZNF397 ZNF428 ZNF445 ZNF451 ZNF462 ZNF511 ZNF518A ZNF521 ZNF532 ZNF581 ZNF609 ZNF618 ZNF638 ZNF644 ZNF704 ZNF91 ZSCAN18 ZSWIM6
